Paper: PMC6591854
Source: Rummagene, which extracts columns of genes from supplementary tables. Genes are given as human symbols even where the study used another organism, and not in the table's order.

Column: 12864_2019_5889_MOESM1_ESM.xlsx-Table_S1_list_DE_GM_vs_LIVER-Unnamed_1
Caption: A total of **1**  Table S1. List of genes that are differentially expressed (DE) in the gluteus medius muscle and the liver (q-value < 0.05). (XLSX 353 kb)
Genes (2491): RAP2C, COL3A1, POU2F1, BRD8, LRP6, ZFAND5, HADHA, RPL35A, TSPAN7, MIMS2, ACAA1, CYP51A1, PTCD3, NAP1L4, CIPC, TIMM10, SAR1B, SMAD5, RPS19, DHRS7, EPB41L2, RTN4, CCDC47, ACAP2, AMZ2, MTFR1L, UBE2Z, TMX2, PCOLCE2, SC5D, PDHX, YPEL5, PALB2, ELOC, SGPL1, MRRF, EMSY, NAA35, DCAF10, CRYAB, DBI, CEBPD, CILK1, TBCC, RPL35, EIF2B2, GLO1, POLR1D, SSB, HELZ, CASK, PSMB5, PSMB6, CDC42BPA, JARID2, GHITM, NFIL3, FBXO22, VCP, PIGX, ARF6, TUBGCP2, CLNS1A, LRRC40, DYNLL2, BLMH, BUD23, PBX2, NAA20, COX7A2, PEF1, MPV17L2, ITGA1, CAVIN2, NDUFA12, SMIM15, COQ2, PCGF5, GRB2, AHCY, FCGRT, CREB3L2, PTGR1, MFSD1, TIAL1, GALNT2, GTPBP10, TAF10, VDAC2, RNF114, ATP6V0C, TAB2, COX7C, FAM162A, SF3B4, RETSAT, KIAA1191, STT3A, DPY19L3, PIK3C3, PTP4A2, RBL1, SF3B5, NDUFB5, PTRHD1, WASL, GSTZ1, INTS6, SLC25A3, FMO1, AUTS2, LIFR, NCKAP1, CARNS1, CMBL, TRNAU1AP, COMMD2, TMEM258, PLBD2, F2R, HNRNPA0, CCNK, UBALD2, PPP1CB, IPO5, HSD17B10, PRSS23, CCT8, ATP5PB, POLB, PSMA3, TMBIM6, ARCN1, APOO, PSMA2, SUGT1, MAGOH, DARS1, RFX7, DELE1, EIF3G, RPRD1B, BTF3, THY1, ADGRL2, PPP3CB, ABCF3, NUBP1, TAF9, DST, PC, VPS11, PSME2, EIF3D, SF3A3, WDR36, WAC, SSR2, PTPN11, ANXA1, PIGC, KRCC1, GOLGA5, SNRPA, CHCHD10, UBE2J2, EPC1, RPN1, MCEE, USP25, CAV2, ZBTB2, CDK9, SAP30, USP10, MRPL2, INTS9, TRIP12, FZD6, AXL, DUSP28, ASB8, DNAAF10, PPP1CC, MED6, PCBP1, CSTF3, RPS15, ECPAS, PANK1, AASDHPPT, RNF5, CCNY, LMAN1, MRPL19, NR2F2, CISD2, USP9X, TERF2, ELOB, ILK, PLS3, MT-ND4, MAPKAPK3, HDLBP, POLE4, HECTD1, SRSF10, FASTKD1, NAMPT, KDSR, RPS2, GOT1, CTDSPL, CCT3, EIF1AX, OGDH, ATP6AP2, FZD4, TFIP11, EIF4B, RNGTT, ACBD5, EIF5A, MLLT10, KGD4, EXOSC10, RAB1A, DNAJB9, ATOSA, FBLN5, TIA1, RPL22, RIC1, DDIT4, QSER1, PCYOX1, UXS1, TNPO3, UBE2K, HMGN3, ARHGAP21, SCAF11, HNRNPA3, DPH3, MRPS26, NFIA, PRDM2, MAP2K4, CRIM1, MRPS11, RPL17, ROMO1, SDHD, LAMP2, ALDH9A1, CTSK, ARHGDIA, NNT, CD59, ATP1B3, ZFYVE21, TMEM70, ASF1A, MAK16, NUDT9, RALBP1, LAMC1, RNF144B, ZKSCAN1, GOT2, ATG3, SSU72, GTF2F2, MSN, CTSV, MRPL33, HSPA8, PARP1, MYCBP2, FH, CTSB, ZCCHC9, MIDN, RBM42, TRIM44, CASD1, FCGR2B, NISCH, CTNNB1, TMEM43, DALRD3, LYPLA2, SRSF3, WTAP, MSL1, TAF4, FOLR2, GFER, VMA21, LYST, SNX14, NR2F6, FMR1, SNX3, TAF7, CXXC5, PSMC5, BTG2, IRF2BPL, TPR, MAGT1, SELENOW, RAB7A, ACTR10, STARD7, CDC37, AKAP12, PNPLA2, NDUFAB1, MAP1LC3B, GPX1, RBM12B, TNFRSF1A, SLC35E1, TMEM131, HDHD2, ACADSB, CISD3, RNF128, VPS72, NIPSNAP3A, CMAS, RPL36, HCFC1, UBXN4, XPO4, ZC3H11A, TCF12, HEXIM1, JMJD1C, CCAR1, CDC37L1, NMT1, RPL5, FKBP3, CFDP1, ADGRA3, RPS3, PSME1, CAT, SLC25A4, SARAF, TMBIM1, PPP2R5A, UBE2E3, FBL, YIPF5, NDUFS3, ACAD11, KLHL24, NOP2, MRPL40, CFL1, LITAF, EAPP, TMED7, ATP5PD, TNFSF10, NAP1L1, APIP, EEF1B2, ENY2, MAMDC4, MARCHF6, UBAP1, RIDA, COPB2, SRP72, DAP, IRAK1, CCT7, SEPTIN10, CDC42, RNF7, CD163, CFLAR, IFI16, PDCD2, TRMT112, KRAS, PGM1, CAMLG, MT-ND5, LIN7C, UBXN7, TIPRL, GATAD2A, TARDBP, COMT, SNX6, AFG3L2, JPT1, TASOR, SCYL2, ODC1, PKP4, BCAP31, SETD5, MRPS17, MMUT, CA3, ORC4, STMN1, ACVR1B, TMEM123, SECISBP2L, DDX17, BOLA2B, NKAP, CETN3, GPN3, PTS, NHP2, METTL9, TSPAN31, ID3, LDHB, COX6C, LONRF3, RHEB, TOB1, ARFGAP3, PRPF39, ZNF655, PRDX6, DERL1, RESF1, SHC1, SERINC5, HPRT1, YWHAH, KDM4B, MOSPD1, PDGFRB, VGLL4, STUB1, MARCKS, MLLT1, AKAP11, AP2B1, ZNF24, GGTA1, MLEC, PDLIM1, SLC10A3, MRPL51, ACSL3, EIF4ENIF1, SSH2, POLD4, NIT1, GCLM, SDHB, SERPINB1, LRP10, SMN1, AP1S2, DHX29, ROCK1, NUDT4, ST13, HDGF, MBTPS2, DDX20, DPCD, HIGD1A, POLR3D, MIX23, KANSL2, CHTOP, TPM3, NUDT19, PIP4K2A, MAF1, ERP29, LAPTM4B, ZBED5, RHOT1, CANX, TAF1D, KPNA1, ZFP36L1, AKAP7, UTP4, ZFHX4, RNFT1, ADH5, RPS20, DAB2, PPTC7, ABCD3, KIDINS220, ANP32A, CCT6A, MTMR10, METTL21A, UBB, PTMA, LPGAT1, PTPN21, ZFAND6, DHDH, POGZ, ARHGAP18, DOCK9, CSNK1G3, STAG2, SLC16A10, SLAIN2, ULK1, TCAP, C4BPA, TSHZ1, B4GALT5, PPP1R3B, CDK13, WAPL, ELP2, U2SURP, GALNT1, RAB10, DNAJC10, ATIC, AGPAT2, MEF2A, ZNF148, NDUFV2, TRIM17, L2HGDH, SMIM20, MORF4L1, NUDCD2, PRMT5, BIRC6, SRRT, CTSC, TRA2B, MRPL48, OGT, VPS26A, JAK1, GLRX3, CDC50A, ISCA1, IPO8, MGST3, ZNF507, CLCC1, PKN2, CBLL1, ATP5MG, SRSF7, PSMD8, RPS28, LIN54, ENTPD6, COL14A1, GPD1L, PCYT1A, EBAG9, HBB, CSNK1A1, COPG2, UBE2I, CAMK2N1, SNX9, USP47, SCAF8, TMEM256, LSM3, RAB3GAP2, AKAP8, CIAPIN1, ENOPH1, GNAS, GABARAPL2, SS18L2, SLC25A1, ERGIC1, WDR11, PLA2G12A, CSE1L, DNMT3A, PABPC4, COPA, LRPAP1, PTGES3, ATP6V1G1, TIMM13, P3H2, HIGD2A, SCAND1, ETF1, MCMBP, EXOSC8, CXCL12, PDE6D, PPRC1, MARCHF5, ADAM10, FASTKD5, VPS4A, RAB11B, NIPBL, GPALPP1, DYNLT1, EIF1, KLHL9, ZNF613, MKNK2, TMEM223, SEC24B, ASAH1, PRDX3, MED4, CNNM3, MRPS9, MAIP1, BTBD1, TALDO1, ALG2, MTDH, RRN3, AFTPH, PDCD4, CCN2, RAB3GAP1, DEK, CLP1, TOMM7, MFAP1, PHF2, JMJD4, TRAPPC13, HPS4, DCAF11, HS6ST1, TXNL1, ATP6V0E1, PIH1D1, ARHGEF12, ACADS, PDCD6, NPRL3, TIMM8B, DLD, ARGLU1, GCN1, VIM, HSD17B8, WWC3, MDFIC, RBM7, JADE1, CRK, THAP12, RPL26L1, BBX, POLR2G, POGLUT1, AKAP9, PPP2CA, EHBP1, PYGL, ZNF638, STAT1, IL10RB, RPS25, NARS1, RNH1, UTP14A, XPNPEP1, XRN2, ATXN7, ZNF639, SRSF6, EPB41, PPP3CA, AAGAB, UBE2D3, SEC23A, MRPS21, OXSR1, ENO1, SLC25A6, ECHDC2, CDK2AP2, FAM149A, CNOT7, MYADM, RNF185, RAB11A, PEA15, MRPL42, PLEKHB2, MRPL10, ECHDC1, CHPT1, PERP, MCFD2, CHMP3, RSRC2, TSKU, TEFM, SYPL1, TBC1D17, OAT, TENT4B, MYC, APEX1, LAMP1, MAT2A, LARS1, GNL2, ACTR3, SRSF1, SEC11C, ADI1, YTHDF2, POP7, PECAM1, BRD10, FARSA, UBE2V2, NSD3, ATG14, MRPL11, MAPK6, DIP2B, DAZAP1, FRMD6, NTAN1, SRP54, GSTK1, SPCS1, KIFBP, TCEAL8, PON2, MON1A, IMPACT, EED, APBB2, AP1AR, CDK5RAP3, SMIM7, YIPF1, ATP5F1B, MAX, WDR41, SNX2, TPM4, XBP1, SEC62, ZNF207, PTP4A1, ATP5PO, MT-ND1, DNAJC19, LAMTOR1, UBE2H, EWSR1, OSBPL1A, PDGFC, MXD4, SNRNP70, GSPT1, GTF2H5, HMGN2, BTBD7, DHX15, SRP9, APLF, DTWD1, SMAD1, CYRIA, AGGF1, ALDH4A1, DRAM1, RRAGA, HACD3, MRPL55, AP1B1, SUMO1, SCARB2, SSR4, ABLIM1, RBM25, PSMD14, RNF138, ISCU, DNAJB12, FAM199X, DHPS, TXN, KAT7, TMEM183A, CCDC25, ADSL, CLTC, NUDC, ETFDH, CFH, CREBRF, THAP11, G3BP2, TRAPPC4, HTATIP2, DFFA, AZI2, EVL, ZFX, CYB5A, SERPINF1, OSMR, WWTR1, PRXL2A, IER5, MRPL28, CAPN7, CFD, YBX3, COPG1, WDR83OS, PRKD3, TAB3, SLC35F5, IDE, ITCH, RNF146, DDX54, GOLGA4, FRS2, SEC63, LYPLA1, SIRT2, ACTA2, PDLIM5, PLGRKT, RWDD1, HEATR1, ZNF106, ZNF830, MEA1, UBE2Q2, TMEM208, JAK2, MAP2K2, NDUFAF3, PTGR3, ELL2, NDUFA13, FEM1B, TPGS2, PPP4R3B, ATF7IP, GPBP1L1, RPL38, TXNDC9, NGLY1, AKAP13, CHERP, VPS54, LIPA, SEPTIN7, DPY19L4, ATMIN, TFRC, MTRR, CPNE3, UBE2J1, CDK17, ZNF436, TNFRSF21, CSNK2B, AKT1S1, PSMB4, ZNF598, TOR1B, XRCC5, DDX21, RARS1, CLTA, HLF, TOMM20, RPS6, DIABLO, TMX1, SON, RPL10, CCNC, PRCC, RETREG1, DHRS4, RRP15, PHF6, DNAJC12, RTCA, SFT2D1, ACSS3, TMEM242, ANKH, FAM8A1, RPS13, PRELID1, CRIPT, LNX2, POLR2B, ECH1, CYYR1, PRR13, NDUFV1, APOOL, ERP44, RBBP4, EMC4, EIF3I, ABCB7, ATP5F1A, EYA3, HERC1, PRRC2C, PREB, ACOX1, UCHL5, WDR77, NFE2L2, IGF1R, CHFR, H2BC5, GSTO1, CPED1, SATB1, GPI, LIMS1, ATR, FAM32A, NSL1, RAB8B, STBD1, AMFR, RAPGEF1, HMGB1, SCOC, IFIT1, NRBP1, PSMC3, LAPTM5, CITED2, PTGR2, ATE1, ETS2, BCL6, POLR2C, COX7A1, DDT, TSPYL4, RALB, RBBP7, CAMK2D, PJA1, GTF2A1, RBM26, CTDSP2, CUL1, CAPRIN1, ARL5B, NFIB, USP33, RPL6, WDR26, EMC3, COL6A3, PDCL3, UCHL3, AKIRIN2, FTH1, NIFK, CLINT1, INPP4A, SMURF2, ATP5MC3, RNF4, RPL11, RPS5, SNRPD3, ALG13, FCHO2, YWHAG, PCMT1, LPCAT3, KIFAP3, GLRX, ATG4A, PMS1, CD63, PIGB, TUBB, ERRFI1, NDUFB10, RPS27A, ZBTB33, BMS1, AK3, PYCR2, IMP3, AMACR, ARL2BP, DLST, BOD1, PAQR3, FAM3C, MEIS1, SCCPDH, VMP1, RNF14, APH1A, CFL2, DZIP1, ALDH3A2, CERS2, RNASEH2C, MRPS10, THOP1, LMBRD2, ECI1, MTMR2, MRPL20, ZMAT2, PPA1, DDX3X, PLXND1, HMGCS1, AK2, DEGS1, UBC, DPYD, ENTPD4, ZNF664, MAFB, VPS25, LEMD3, ARID4B, ARMC1, FRG1, KLF3, RPL8, MKLN1, PNN, NUP62, RAB18, PSMD11, TBL2, TOR1AIP2, GALNT11, CHMP4B, ARF4, PIK3C2A, AGTR1, ANAPC13, LRRC42, SLC25A28, ATF4, DYNC1LI2, GASK1B, ZMYND11, COMTD1, TCEA1, KDR, BLOC1S2, ACO2, AIFM1, UIMC1, NDUFB8, SELENOF, NONO, STARD3NL, TIMM50, FXYD6, AIMP1, OPTN, PSMC2, SRPK2, ECM1, PBLD, RPLP2, ZPR1, HMBOX1, GLT8D1, HADH, YME1L1, CDC5L, STRAP, GET1, KRT10, FAN1, MRPL16, ECHS1, MBTPS1, SEC24C, SENP8, RPL4, SNRNP27, CDKN2AIP, PLIN4, RPL10A, YLPM1, XPO7, YWHAQ, USP53, HNRNPUL1, CALR, LYRM2, SNF8, NR2F1, REPS1, MED13L, BZW1, AP3M1, IER3IP1, STRBP, RBBP5, BMPR1A, UBE2R2, ZNF395, TIMM9, PINK1, TFDP1, RELCH, FCF1, DRAP1, UBFD1, RPL24, NDUFA8, TMEM126B, TP53INP1, EDEM2, GALM, USP8, NUMB, KIF1B, RACK1, FGFR1, STX4, TMBIM4, TMEM33, NFS1, TST, TMEM167A, CSDE1, NOP10, FYTTD1, FN1, AGA, SPPL2A, SARNP, WIPI2, FLOT1, COPZ2, MZT1, CCNI, NT5DC1, TANK, PLAA, ZMAT3, CCNG1, INTS8, DPM1, SCYL3, CWC15, MED8, COL4A1, TPM2, NTAQ1, ARPP19, TASOR2, ITM2B, DPY30, ELAVL1, FDX1, MSL3, SLC4A4, MT-CYB, ANKRD27, DDO, TOMM22, CRYZL1, RPL7, TRMT1L, IGBP1, LAMTOR3, RNF145, FUS, SPR, RAP2B, DTD1, ATXN2, GNL3L, SRI, SRSF2, PEX19, SPATS2L, RB1, PDHB, RPL19, HERPUD2, PPME1, ARFIP1, SEC61B, UNC50, STK25, CACYBP, SLC25A46, IFIT2, PAK1IP1, AGT, FAM120A, SDHAF4, BRD3, BHLHE40, TMED2, YIF1A, SCARB1, MESD, EXOSC9, VPS51, HSP90AB1, DYNLL1, KARS1, EHD1, NDUFA9, SNX16, PLEKHJ1, THOC1, BTF3L4, TMX4, PLPP3, SUN2, TFAM, NAA25, SCAMP3, EPRS1, MAN2A1, TOGARAM1, MORF4L2, ATP6V1H, ZW10, DCAF7, LRRC57, GLA, RHOJ, GTF2H3, AFDN, HACD2, ARL6IP4, PPP6R3, EEA1, SLC37A4, CTSS, CLEC14A, MDH2, NR1H3, SERPING1, TMEM98, RPS29, ACSL5, DDRGK1, NOP58, CLK2, HEXA, RABIF, NUCB1, GEMIN5, MRPL49, SMC5, PCBP2, NSA2, TNKS2, HNRNPAB, NTPCR, SREK1IP1, EMC6, RPS7, SERP1, SYNCRIP, SQSTM1, RNF19A, ADD1, AMOT, STRADB, GARRE1, JAG1, IFNAR1, HSPB2, MTERF3, TM9SF4, RFC5, VPS36, PTBP1, BNIP3, TRRAP, ORMDL1, DCUN1D1, RAB28, TM4SF1, CPD, GNA12, MAPKAPK5, UBE2V1, EEF1A1, LGR4, S100A10, COQ8A, DCTN4, NEDD8, SORBS1, CHCHD1, EIF3L, FAF2, CREBZF, HUWE1, CHCHD5, TOP1, SLC25A20, SNUPN, SESN1, SEPHS2, PPIL3, MRPL3, TERF1, DGUOK, SELENBP1, NDUFA1, NOLC1, MARCHF7, TMEM115, RTF1, SDF4, CDC42SE1, TMEM248, SERINC3, YWHAB, CDIP1, TEK, FECH, GBP1, HNRNPC, RAPGEF2, CREM, ACSS2, HNRNPH1, CNBP, BMPR2, CD81, NDUFS8, HP1BP3, CDK2AP1, HBS1L, YEATS2, TOR1A, FAM114A2, THOC7, PBX3, CHCHD3, TBCB, RBMS1, AQP11, MYO18A, SLC49A4, SRSF11, WDR48, BUD31, RPS26, HMGN1, MTG1, KIAA2013, LGMN, PITPNB, FNBP4, MPZL1, SLC44A1, CRLS1, KRTCAP2, HOPX, SAT1, PLA2G7, MTCH2, CEMIP2, URI1, ANGEL2, TMEM263, GTF2H1, DEPDC7, C1S, ARID2, SRP68, ASXL2, RPS21, IL13RA1, ME3, BOLA3, MPC2, DOLK, WDTC1, PCMTD1, EGLN1, NPM1, DMAC2L, SLC19A2, CFAP20, DYNLRB1, YBX1, TMED5, PSENEN, ADNP, TAPT1, KRIT1, HEATR5A, BET1, AKT3, KBTBD4, EIF3E, SEC61G, TENT5A, MRPL30, HTRA1, CLU, DDHD2, MRPS35, ATP5F1E, TNFRSF1B, WBP2, LRRC8A, MEMO1, FDPS, CDIPT, ARL6IP1, FKBP1A, TXNDC15, HSDL2, NDUFA3, MED7, MTRES1, TOP2B, TBC1D14, ISOC1, EPS15, WBP1L, SEPTIN8, OCIAD1, LMAN2, ACBD6, SMARCB1, SNX1, GBE1, FAM91A1, UQCR10, UBD, TENT2, COQ5, LRPPRC, ATPAF1, DGCR2, ACTR1A, MAP2K1, ACTN1, ENDOD1, PAICS, UQCRB, FNTA, MRPL1, RUSC1, ANK3, AZIN1, TGIF1, SAMTOR, RAP1A, OSBPL9, CRKL, RBPJ, PRKAG1, MICU2, KIAA0232, SMARCA2, UBP1, ANAPC1, MED1, RREB1, DYNC1I2, EDRF1, MTMR4, RCHY1, CAPZA2, HSD17B13, BAZ1A, CNOT1, CYSTM1, HSP90AA1, PSMB1, SLC38A9, KMT2D, SCAF4, TSG101, MTPN, SELENOT, PPID, NDUFA11, UBE2B, SBF2, DENND4C, ANXA4, PRP4K, APMAP, API5, IPO7, MRPL52, IMMP1L, MRPL53, MPDZ, METAP2, PCNP, RRAGC, CD46, STK38, VPS52, ICMT, CEP295, MT-ND4L, ATP6V1E1, COG1, LRIG1, MGAT1, SWAP70, SENP2, RPS24, VPS41, MRPL46, PRDX4, TNPO1, PARK7, TEX2, RASGEF1B, COPS2, RFK, EIF3M, FKBP2, CSNK2A1, AFF4, HIF1A, BAG1, TP53BP2, LSM7, TADA2B, ORMDL2, COPS6, ZDHHC9, GJA1, SNX5, RPS9, HNRNPDL, FTL, NPEPPS, SUCLG1, EXOSC1, TERF2IP, SGPP1, HOMER2, CHID1, ANP32B, DIS3L, WLS, KIZ, SWSAP1, TECR, RPL13A, ERGIC2, MCCC1, GLUL, BLZF1, WDR1, APOA1, PSMA4, IREB2, KTN1, CCNJ, EEF2, ETFA, RNF10, RAD21, PALS1, SMIM10L1, RPS4X, SNRPD2, AMD1, CCT4, GDI2, PATL1, ADHFE1, ACAA2, GGA3, ANKRD9, CLPX, EEF1G, SMIM12, PEX11A, GSN, NCK1, ETFB, EIF4H, PTRH2, HSF2, CHIC2, SMAP1, RSF1, TNFAIP1, TAF11, EIF3K, UBL3, ATP6V1C1, PM20D2, RYBP, TMA16, RHOA, UGCG, RPS3A, UBE3A, NDUFA10, VTI1B, PPP2R2A, RASA1, SAMD8, BRK1, NSMCE3, FAM114A1, EGLN2, RNF214, KAT6B, CAAP1, OTUD5, MICOS10, ABHD4, ANKRD49, PPP1R9B, FAM53C, TPRKB, PPM1G, PTPRG, RPP25L, MIF, RABAC1, RGN, BCL2L13, FUNDC1, INSIG2, OSER1, TMEM106B, NCOA1, SETD3, KAT6A, RNF11, CSPP1, BRD7, AIDA, SF3B1, UPF1, SERBP1, HNRNPA2B1, MAOA, PHTF2, KIAA1217, SIRT1, EGR1, H3-3A, ATP2C1, TMEM47, TSPAN13, RAB22A, RBM8A, SS18, GAMT, TXN2, CPEB4, MAP3K1, ARMCX5, SORBS2, TAF2, TPP1, VDAC1, STAU1, SSR1, DERA, PDIA6, TBL1X, CEBPG, TMEM9B, DDX18, VPS35, CRLF3, LGALS1, GAS1, TMSB10, TMEM230, PARVA, TMED4, DYNC2LI1, WASHC4, GNG10, OXA1L, TSEN34, MT-ND3, GRHPR, MIB1, AKT2, DHFR, CPOX, HDAC2, ANKRD13C, SEC24A, XTBD1, ID1, BCKDK, PSMD12, PEBP1, PRKAR1A, VBP1, DGCR8, TMEM167B, SSR3, SCAMP1, AARS1, PPP6C, REXO2, ACSL1, RELA, RNF38, TMEM214, TBCA, SPOPL, CUEDC2, NT5C3A, HINT2, RPL37, MRPL45, DNAJC11, WEE1, RAPH1, SRSF4, COPZ1, RPL30, PTBP3, HIPK1, PALM2AKAP2, ACTL6A, BCAR3, TCEA3, RHOBTB3, DAD1, UNC119B, GOLIM4, PGM5, GTF2A2, NPRL2, SRPRB, PHYH, NMD3, ARL1, FOXN3, SELENOP, TXNDC17, EIF4EBP2, ZC3H15, PBX1, CCDC50, RWDD4, RPA1, GOSR1, BNIP3L, VAMP8, AP2S1, KLHDC3, EEF1D, RALA, PLPP1, ACOT13, MRPS30, CCT2, ASNS, SUMF1, TFG, S1PR1, MED14, BRI3, MRPL9, ABHD14B, RPRD1A, XPO1, RPS12, PRDX2, PSMA7, LMBRD1, RPF1, AUP1, ITFG1, PSMD2, STK38L, FGL2, ESYT2, AP3B1, PTPRK, CBX3, MYBBP1A, TMEM38B, GCLC, MSRB1, AMMECR1L, CA2, TXNRD1, AP3D1, ZNF280D, BANP, NOAZFP, EDEM3, RPL15, RPS10, CYCS, RAB2B, RBM17, YAP1, TXNDC12, INSIG1, NAXD, SEC11A, BTG1, FAM204A, PRPF4, DNTTIP1, RHOB, MAPK14, EXOC7, SUMO3, ATL3, DENND5A, DHRS3, ANTXR2, RILPL1, R3HDM1, PDCD10, RUFY3, ARID1B, ZNF189, ANXA7, CHM, UBQLN1, CCZ1, MRPL17, ACY1, PRNP, SCFD1, CUL2, SGTA, RPL18A, CROT, EIF2S3, GON7, TMEM59, SERF2, RTCB, ITM2A, GPRC5B, INO80, MTFMT, PDK4, ARL6IP5, POLR2L, KIF5B, VKORC1L1, MFF, PEX13, NDFIP2, GTF2E2, FIP1L1, WDR82, PABPN1, C1QC, SH3GLB1, COL1A2, FAM133B, NAA60, COMMD3, SETDB1, LIAS, GLTP, RSL24D1, CLCN3, EFTUD2, SH3BP5, ALDH2, CNIH1, TRDMT1, DYNLT3, SRGN, ABHD10, NT5C2, SRRM1, FBXO21, LDHA, SYAP1, MANF, LAMTOR5, RFXANK, NDUFB9, NDUFS1, SLC35A5, HSP90B1, RXYLT1, PBDC1, SSBP1, ACTG1, EEF1AKMT1, PGAM1, CDKN1B, LIMCH1, ZHX1, UROD, SBDS, RABGAP1, POLG, BMI1, SOS1, ATP2A2, IKBIP, PSMD13, HAUS1, ATP6V1B2, PTPN2, SNX13, SUSD6, CRYZ, TIMCC, ATL2, RAB2A, ASL, SYNRG, COQ6, VAPA, MRPS18C, TIMM8A, NCOR2, CDC42SE2, ACOX2, GLG1, SUCO, EIF3H, TBL1XR1, SNAP23, CYB5R1, PAIP1, EAF1, KAT8, ANXA2, VPS29, LAMTOR2, ATP6V1A, NKIRAS1, SDCBP, PFDN2, KIAA1143, DSTN, ZNF384, C1D, TSPAN6, JUN, GATC, TRAPPC2L, RPL3, ZBTB1, NDUFA5, DESI2, LACC1, RNASE4, BSDC1, LZIC, ZSCAN4, TM9SF3, AFF1, WIPF2, HSPA13, QDPR, POLR2H, MAP3K3, ZNF703, MCRIP2, AAR2, ULK2, PPT2, NUDT3, MRPL32, ARPC1A, ABHD17A, CIB1, POLDIP2, PGK1, HSPA4, NDUFB3, LIX1L, C1GALT1C1, NDUFB2, CNOT8, KXD1, AP3S2, BZW2, SMS, RNF103, SNX17, RRM2B, LTA4H, SIRT5, MT-CO1, LTO1, FKBP4, NEK9, ALAS1, DNAJA1, PREP, PSMD3, DYNC1LI1, CKS2, GPAM, GNA11, RPL27, RPL26, HIPK3, TYK2, TOMM5, OSTF1, LLPH, WWP1, CAPN2, BIN1, RBM39, PSMA6, CUTA, CNOT6L, ENPP1, HSPD1, ILF2, RIT1, RPA2, SLC5A6, SMAD4, CHCHD7, MRPL15, NIT2, MTF2, HSPA5, RAN, PSMD7, EIF2S1, USP1, ZSWIM6, F11R, MON2, VEZT, COPB1, COPS5, PSMC1, DCTN3, ING3, FAABTP, VPS37C, PRDX1, COX6A1, RANBP6, WDR47, CTNNA1, NASP, VCL, IRF2, RPL29, SLK, MTMR3, MCL1, WNK1, CUL4A, LEPROT, MRPL13, PAFAH1B1, FBXO3, ACVR1, NFYC, CNOT2, ATP2B2, TSC22D3, ZNF281, FXR1, ZMIZ1, SELENON, TMED10, NUP153, B2M, SNRPG, DDOST, HSPE1, IBA57, NDUFC1, KDM2A, RND3, CD47, SGK1, SDHC, ABCB10, ABCE1, PDCD6IP, SDC2, ABRAXAS2, RAC3, DNAJC25, MKKS, TVP23B, SRP19, PSMC6, CCNB1IP1, SNX10, ASB13, CHURC1, P4HA1, DYRK2, SHPRH, SORD, CHCHD4, WSB1, PIAS1, CPSF6, TMX3, UBA52, TARS1, TSC22D2, RPS11, PPP1R1A, GMNN, HOMER1, CDO1, SNRPA1, MBNL1, SEC14L1, CREG1, PITPNA, HNRNPK, COX5B, EIF4E, RABGGTB, ESCO1, GNPNAT1, ACTR2, ARG2, MUL1, TM2D2, CNOT11, PPP2R5C, P4HA2, TRAPPC1, ACAT1, ACLY, RPL21, TLK2, N4BP2L2, HSBP1, SLC31A2, POLR2I, DUSP1, NUDT21, NBR1, PAIP2, FBXO38, FBXL5, DDX39B, TRAM1, MAGEH1, MMADHC, NDUFS7, INIP, UBXN6, SRSF9, QKI, FOXO1, SAP18, SLC35A1, NRDC, SOD2, ZZZ3, ZC3H14, ITGB5, PNPO, ARRDC4, CBX1, RSRC1, HSPA9, ARL8B, KDELR3, EXOSC7, ITGAV, CLEC2D, UPRT, NBN, N4BP1, CCPG1, SF3B6, PDIA3, SPTSSA, UTP3, CCDC59, HNRNPH2, IFT46, HSD17B4, UBL4A, TIMM10B, BAG3, EIF4A2, TBC1D7, DNAJA3, ZER1, COPS4, ZFP36L2, OGFOD1, MRPL44, NAXE, SIAH2, KLF9, PAPOLA, INTS10, CDH5, SNU13, PITHD1, ZNF628, RAB6A, RPL34, UBE4A, RPL13, FRYL, TMCO1, NCOA4, JCHAIN, GRK3, FAM3A, GGNBP2, NDUFB1, PEAR1, RPL12, ATP1B1, ASXL1, HADHB, RAD23A, CLPTM1L, AP2M1, CCN1, TPM1, ITGA6, UTP11, BLCAP, TMEM150C, KMT2E, CARNMT1, FOXN2, TMEM205, HINT1, ADIPOR1, CNN3, TMSB4X, ABCA1, HABP4, RTN3, KPNB1, PDXDC1, CAMK2G, CALD1, MGST1, TP53RK, LPIN1, ELP4, ADIPOR2, PSIP1, SIK2, ALG5, HSD11B1, SPAG7, SMC6, CCDC6, ABHD5, SPTBN1, SMIM19, BCAS2, MAGED1, MAT2B, PPM1B, MTHFD1, DRG1, COX6B1, NUCKS1, CHMP1B, SLC35D2, TPT1, GPX4, CALU, MKRN1, COPE, GRPEL1, NGDN, ATP5MK, ZFP91, EIF4EBP1, ERLIN1, CLK4, CACUL1, PSMD1, SET, RNF13, NANS, CABLES2, FHIP2A, RING1, PNRC2, ANXA5, FRMD8, MATR3, BUB3, RCN2, GSK3B, CHMP5, WIPI1, CAB39, MAD2L1, EIF1B, AGPAT5, PRPF40A, SAFB2, ZBTB38, HNRNPA1, TSLIG3A, SSRP1, PSMB7, ZRANB1, MPLKIP, LPAR6, PPARGC1A, PIGP, GOLGA2, PRRC2B, LACTB, UBR3, EPAS1, FUBP1, SPCS2, RPL7L1, IDH2, NDUFA2, ZBTB44, GRSF1, UNC45A, DECR1, STARD13, FUNDC2, IGFBP7, IGF2, NQO1, RARRES2, COXFA4, RPL23, RRBP1, GTPBP8, FMNL2, NEK7, ATP6V1F, MYLIP, DCAF6, RPS27L, PIR, IST1, EP300, POLR3K, WDR45B, OAZ1, EXOC8, MT-ATP6, TAF6L, FBXO31, ACADM, YKT6, ZRANB2, RPS17, ARFGEF2, SLC35G1, PFDN1, PHB1, NABP2, ITM2C, TSPAN12, TIMM17B, SLC3A1, ECD, ZNF518B, TPD52, LMCD1, PSEN1, SDAD1, DEPTOR, TAX1BP1, GNL3, KATNBL1, VEGFB, WDR74, MIEN1, MOSPD2, DUSP23, MINDY1, CHMP2A, LETM1, VAPB, ANXA11, PNISR, DNAJB4, RPIA, SRSF5, PPM1A, SAFB, TRAP1, RBMX, EFNA1, CCDC12, LRRFIP1, ELOA, NET1, ABL1, ZBTB11, PRPS2, SEL1L, HSD17B12, RMND5A, UFC1, EXT2, NPC2, MT-CO2, EGFR, SIK3, UBE2D2, THBS1, H2AZ1, TENT5C, KIAA1671, CD82, ABLIM3, DBT, CHD7, AP5Z1, TXNIP, ARID1A, NDUFS5, MKNK1, ID2, PSMA1, MT-ND2, TMEM243, MRPS14, IMPDH2, PALMD, CD164, RAD23B, MID1IP1, TUBGCP3, NFKBIA, MT-CO3, CDC27, NDUFB4, MED31, CAV1, PABPC1, RSRP1, GAPDH, ARPC3, JTB, PPHLN1, SOD1
